Paper: PMC9444939
Gene lists read by software from the paper's tables and supplementary files (Rummagene). Names were converted to human gene symbols, whatever the organism studied; row order is not kept.

Column: v1.xml-Table_1-Gene; v1.xml-Table_3-Gene
Genes (8): HSP90AA1, BCAR1, CHST5, KRTAP5-8, EXOC3, ZNF641, SENP6, CFDP1

Column: v1.xml-Table_2-Gene
Genes (13): KLHL26, CRTC1, SSBP4, YEATS2, TMEM161A, JUND, BARX1, GDF7, ALDH1A2, ABCF3, ISYNA1, AQP9, LDAH
